Paper: PMC8787220
Source: Rummagene, which extracts columns of genes from supplementary tables. Genes are given as human symbols even where the study used another organism, and not in the table's order.

Column: Table1.XLSX-Table_S1-Unnamed_1
Caption: Click here for additional data file
Genes (21): CD19 CD28 COL1A1 CXCL9 FN1 FOXP3 HLA-A HLA-DRA IDO1 IFNG IL10 IL4 MKI67 MPO NOS2 NOS3 PDCD1 SNAI1 TBX21 TNF VEGFA

Column: Table1.XLSX-Table_S1-Unnamed_2
Caption: Click here for additional data file
Genes (22): ARG1 CD274 CD40 COL1A1 COL1A2 CTLA4 CXCL10 ELANE ESCO2 GZMA HLA-B HLA-DRB1 IFNB1 IL2 IL5 ITK KDR MS4A1 SNAI2 TGFB1 TNF VEGFB

Column: Table1.XLSX-Table_S1-Unnamed_3
Caption: Click here for additional data file
Genes (21): CD3D CD40LG CETN3 COL1A2 COL5A1 CTLA4 CXCL11 FLT1 GZMB HLA-C HLA-DMA IFNA2 IL10 IL13 IL1B PRTN3 TGFB2 TNFRSF13C TNFRSF4 TWIST1 VEGFC

Column: Table1.XLSX-Table_S1-Unnamed_4
Caption: Click here for additional data file
Genes (22): ACTA2 B2M CCL3 CD3E CDK2 COL4A1 CR2 CTSG CX3CL1 CYBB HLA-DPA1 ICOS IL10 IL21 LAG3 PDGFC PRF1 SOCS3 TGFB3 TNFRSF18 TWIST2 VCAM1

Column: Table1.XLSX-Table_S1-Unnamed_5
Caption: Click here for additional data file
Genes (22): CCL3 CCND1 CCR8 CD3G CMKLR1 COL3A1 CXCL8 CXCR1 FGF2 GATA3 GZMK HLA-DPB1 IL22 PDCD1LG2 PTGS2 TAP1 TBX21 TNFRSF17 TNFRSF9 TNFSF10 VWF ZEB1

Column: Table1.XLSX-Table_S1-Unnamed_6
Caption: Click here for additional data file
Genes (21): BTLA CCL4 CCNE1 CCR4 CD27 CDH5 CXCR2 FAP HLA-DMB IKZF4 IL21 IL4I1 IRF5 MIF NCOR2 STAT4 TAP2 TNFRSF13B VTN ZAP70 ZEB2

Column: Table1.XLSX-Table_S1-Unnamed_7
Caption: Click here for additional data file
Genes (18): AURKA CD22 CD80 CDH2 CX3CR1 FCGR3B FLT1 GNLY HAVCR2 HLA-DQB1 IKZF2 IL12A IL12RB2 IL6 LGALS7 LRP1 MMRN1 TAPBP

Column: Table1.XLSX-Table_S1-Unnamed_8
Caption: Click here for additional data file
Genes (13): AURKB CCL5 CD177 CD248 CD79A CD86 ENG FASLG HLA-DQA1 IL12B LGALS9 PGF TIGIT

Column: Table1.XLSX-Table_S1-Unnamed_9
Caption: Click here for additional data file
Genes (14): CD28 CD40LG CD79B CIITA CLEC14A COL6A1 CXCL5 CXCR3 E2F1 FFAR2 IL23A LAMA3 TBX21 VSIR

Column: Table1.XLSX-Table_S1-Unnamed_10
Caption: Click here for additional data file
Genes (11): BLK CD5 CD83 COL6A2 EOMES KDR LAMB3 MMRN2 MYBL2 PGLYRP1 VSIR

Column: Table1.XLSX-Table_S1-Unnamed_11
Caption: Click here for additional data file
Genes (8): ANGPT1 BUB1 CD8A COL6A3 FCRL5 LAMC2 TNFSF4 TRAT1

Column: Table1.XLSX-Table_S1-Unnamed_12
Caption: Click here for additional data file
Genes (7): ANGPT2 CD8B CXCL12 ICOSLG PAX5 PLK1 TNC

Column: Table1.XLSX-Table_S1-Unnamed_13
Caption: Click here for additional data file
Genes (6): CCNB1 ELN FBLN1 STAP1 TEK TNFSF9

Column: Table1.XLSX-Table_S1-Unnamed_14
Caption: Click here for additional data file
Genes (5): CD70 COL5A1 LUM MCM2 VWF

Column: Table3.XLSX-SC-CD4feature-feature
Caption: Click here for additional data file
Genes (534): ABRACL ACP5 ACTB ACTG1 ACTR3 ALOX5AP ANAPC11 ANAPC15 ANP32B ANP32E ANXA1 ANXA2 ANXA5 AP2M1 AP2S1 AP3S1 APOBEC3C ARF5 ARHGDIB ARID5B ARL6IP1 ARL6IP5 ARPC1B ARPC2 ARPC3 ARPC4 ARPC5 ASF1B ASPM ATOX1 ATP1B3 ATP5F1C ATP5F1E ATP5IF1 ATP5MC3 ATP5ME ATP5MF ATP5MG ATP5MJ ATP5PF ATP6V0E1 AURKB B2M BACC1 BAG3 BANF1 BATF BAX BBLN BIRC3 BIRC5 BLOC1S1 BRK1 BTF3 BTG3 C12orf75 CACYBP CALM1 CALM2 CALM3 CALR CAP1 CAPZA1 CAPZB CARD16 CARHSP1 CASP1 CBX3 CBX5 CCDC167 CCL4 CCL4L2 CCL5 CCNA2 CCNB2 CCR7 CD27 CD4 CD40LG CD48 CD52 CD59 CD69 CD7 CD74 CD96 CD99 CDC42 CDK1 CDKN3 CENPE CENPF CENPM CENPW CFL1 CFLAR CHCHD2 CHORDC1 CKLF CKS1B CKS2 CLEC2B CLEC2D CLIC1 CLK1 CLSPN COMMD6 COPE COPS9 CORO1A CORO1B COTL1 COX17 COX20 COX5A COX5B COX6A1 COX6B1 COX6C COX7A2 COX7B COX8A COXFA4 CREM CRIP1 CSNK2B CST7 CTLA4 CTSC CTSD CTSW CUL9 CXCL13 CXCR4 CXCR6 CYBA CYCS DBI DCTN3 DEK DHFR DNAJA1 DNAJB1 DNAJC15 DNAJC9 DNPH1 DUSP1 DUSP4 DUT DYNC1I2 DYNLL1 EEF1A1 EEF1B2 EEF1D EEF1G EEF2 EIF2S2 EIF3E EIF3L EIF5A EIF6 ELOB EMP3 ENO1 ENSA ENTPD1 ENY2 ERH EZR FABP5 FANK1 FAU FKBP11 FKBP1A FKBP5 FLNA FOS FOSB FOXP3 FYB1 GADD45A GAPDH GATA3 GBP2 GDI2 GIMAP4 GIMAP5 GIMAP7 GLRX GMFG GNG5 GNLY GPR183 GSTO1 GSTP1 GZMA GZMH GZMK H2AZ1 H2AZ2 H3-3A H3-3B H4C3 HACD1 HCST HERPUD1 HLA-A HLA-B HLA-C HLA-DPA1 HLA-DPB1 HLA-DQA1 HLA-DQB1 HLA-DRA HLA-DRB1 HMGB1 HMGB2 HMGB3 HMGN1 HMGN2 HNRNPA1 HNRNPA2B1 HNRNPA3 HNRNPC HNRNPD HNRNPH1 HNRNPM HNRNPU HOPX HPGD HSBP1 HSD17B10 HSP90AA1 HSP90AB1 HSPA1A HSPA1B HSPA6 HSPB1 HSPD1 HSPE1 HSPH1 HTATIP2 ICA1 ICOS ID2 IDH2 IFI16 IFI27L2 IFI6 IFITM1 IFT25 IGFLR1 IKZF1 IL2RA IL2RG IL32 IL6ST IL7R INS ISG15 ITM2A ITPR1 JPT1 JUN KIF20B KLF2 KLF6 KLRB1 KLRD1 KLRK1 KPNA2 LAIR2 LAYN LCP1 LDHA LDHB LGALS1 LIME1 LMNB1 LSM2 LSM3 LSM4 LSM5 LSM7 LSP1 LTB LY6E LYAR MACROH2A1 MAD2L1 MAGEH1 MCM7 MDH1 MICOS10 MIF MKI67 MSN MT2A MTHFD2 MYL6 MZT2A MZT2B NAA38 NACA NAP1L4 NCOR2 NDUFA1 NDUFA11 NDUFA13 NDUFA6 NDUFA7 NDUFAB1 NDUFB1 NDUFB10 NDUFB11 NDUFB2 NDUFB3 NDUFB4 NDUFB9 NDUFC2 NDUFS5 NDUFS6 NDUFV2 NFKBIA NKG7 NMB NME1 NME2 NOP10 NOP53 NOSIP NR3C1 NUCKS1 NUDT1 NUDT16 NUDT5 NUSAP1 OAZ1 PABPC1 PARK7 PCLAF PCNA PDCD1 PDIA6 PET100 PFDN5 PFN1 PGAM1 PGK1 PHLDA1 PHPT1 PIM2 PKM PLAAT4 PLAC8 PMAIP1 PMCH PNISR POLR2K POMP PPA1 PPDPF PPIA PPIB PPP1CA PPP1R15A PRDM1 PRDX1 PRDX2 PRDX3 PRDX5 PRELID1 PSMA1 PSMA2 PSMA3 PSMA4 PSMA6 PSMA7 PSMB1 PSMB2 PSMB3 PSMB6 PSMB8 PSMB9 PSMC3 PSMD8 PSME2 PSMG2 PTMA PTPRC PTTG1 RAC1 RAC2 RACK1 RAN RANBP1 RBBP7 RBM3 RBM8A RBPJ RBX1 RGS1 RGS2 RHBDD2 RHEB RHOA RHOC RNASEK RNF19A RNPS1 RPA3 RRM2 RTKN2 S100A10 S100A4 S100A6 SAMSN1 SAP18 SARAF SAT1 SCAND1 SEC61B SEC61G SEM1 SERBP1 SERF2 SET SFPQ SFT2D1 SH2D2A SH3BGRL SH3BGRL3 SIVA1 SKA2 SLA SLAMF1 SLBP SLC25A5 SLC25A6 SMARCA2 SMC2 SMC3 SMC4 SMCO4 SMDT1 SNRPB SNRPB2 SNRPD1 SNRPD2 SNRPD3 SNRPE SNRPF SNRPG SNU13 SOD1 SPATS2L SPOCK2 SRGN SRP14 SRP9 SRSF3 SSBP1 STMN1 SUB1 SUMO1 SUMO2 SYNCRIP SYNGR2 TAGLN2 TBC1D4 TCF7 THADA TIGIT TK1 TMEM123 TMEM243 TMEM256 TMEM258 TMPO TMSB10 TMSB4X TNFRSF18 TNFRSF1B TNFRSF4 TNFRSF9 TOMM5 TOMM7 TOP2A TPI1 TPM3 TPM4 TPT1 TRAT1 TRMT112 TSHZ2 TSPYL2 TUBA1B TUBA1C TUBB TUBB4B TXN TXNDC17 TXNIP TYMP TYMS UBA52 UBB UBC UBE2C UBE2D3 UBE2L3 UBL5 UCP2 UGP2 UQCR10 UQCRH UQCRQ USP15 VDAC3 VIM VMP1 VPS29 WDR1 WSB1 YBX1 YWHAB YWHAE YWHAH YWHAQ YWHAZ ZFAND2A ZFP36L2 ZNF706 ZWINT

Column: Table3.XLSX-SC-CD8feature-feature
Caption: Click here for additional data file
Genes (539): ACTB ACTG1 ADAR ADGRG1 ALOX5AP ANAPC11 ANP32B ANP32E ANXA1 ANXA2 ANXA5 AP2S1 APMAP AREG ARID5B ARL4C ARL6IP1 ARPC2 ARPC5 ASF1B ASPM ATAD2 ATP5F1E ATP5IF1 ATP5MC3 ATP5ME ATP5MF ATP5MG ATP5MJ ATP5PF ATP5PO AURKB BACC1 BANF1 BATF BBLN BIN2 BIRC5 BLOC1S1 BSG BST2 BUB3 C12orf75 C1orf21 CACYBP CALM1 CALM2 CALM3 CAPG CAPZA1 CARD16 CARHSP1 CBX3 CBX5 CCDC167 CCL20 CCL3 CCL4 CCL4L2 CCL5 CCNA2 CCNB2 CCND2 CCND3 CD164 CD2 CD247 CD27 CD3D CD3E CD3G CD40LG CD52 CD63 CD69 CD7 CD74 CD8A CD8B CDC20 CDC42 CDCA4 CDCA8 CDK1 CDKN3 CDT1 CENPA CENPF CENPH CENPK CENPM CENPN CENPU CENPW CENPX CFL1 CHCHD2 CHMP5 CHST12 CISH CKAP2L CKLF CKS1B CKS2 CLEC2D CLIC3 CLK1 CLSPN CMC1 CMPK2 COTL1 COX17 COX5A COX6A1 COX6B1 COX6C COX7A2 COX7B COX8A COXFA4 CREM CRIP1 CSNK2B CST7 CTLA4 CTRB2 CTSD CTSW CX3CR1 CXCL13 CXCR4 CXCR6 CYBA CYCS DBI DCXR DDIT4 DDX39A DEK DHFR DNAJA1 DNAJB1 DNAJC9 DNMT1 DNPH1 DRAP1 DTYMK DUSP1 DUSP2 DUSP4 DUT DYNLL1 EBP EIF2AK2 EIF4A1 EIF5A EMP3 ENO1 ENTPD1 EOMES EPSTI1 ERH EZH2 FABP5 FAM3C FCER1G FCGR3A FEN1 FGFBP2 FKBP11 FKBP1A FKBP5 FLNA FOS GAPDH GBP1 GGH GIMAP4 GIMAP7 GINS2 GNG5 GNLY GPR183 GSTO1 GSTP1 GTSE1 GZMA GZMB GZMH GZMK GZMM H2AX H2AZ1 H2AZ2 H3-3A H4C3 HAVCR2 HCST HELLS HERC5 HINT1 HLA-C HLA-DPA1 HLA-DPB1 HLA-DQB1 HLA-DRA HLA-DRB1 HMGB1 HMGB2 HMGB3 HMGN1 HMGN2 HMGN3 HNRNPA1 HNRNPA2B1 HNRNPA3 HNRNPAB HNRNPC HNRNPDL HNRNPF HNRNPH1 HNRNPM HNRNPU HOPX HPRT1 HSP90AA1 HSP90AB1 HSPA1A HSPA1B HSPA6 HSPA8 HSPB1 HSPD1 HSPE1 HSPH1 ID2 IDH2 IFI16 IFI27 IFI27L2 IFI35 IFI44 IFI44L IFI6 IFIT1 IFIT2 IFIT3 IFITM1 IFITM2 IFITM3 IFNG IFT25 IGFBP2 IGFLR1 IL2RA IL2RB IL32 IL7R INS IQGAP1 IRF7 IRF9 ISG15 ISG20 ITGB1 ITGB2 ITGB3BP ITM2C IVNS1ABP JPT1 JUN JUNB KIF20B KIF22 KIR2DL4 KLF2 KLF6 KLRB1 KLRC1 KLRC2 KLRC3 KLRD1 KLRF1 KLRG1 KLRK1 KPNA2 KRT81 KRT86 LAG3 LAIR2 LAT2 LDHA LEPROTL1 LGALS1 LGALS3 LITAF LMNB1 LSM2 LSM3 LSM4 LSM5 LSM7 LTB LY6E LYAR MACROH2A1 MAD2L1 MATK MCL1 MCM3 MCM5 MCM7 MIF MIS18BP1 MKI67 MT2A MX1 MX2 MYL12A MYL6 MYO1F MZT2A MZT2B NAA38 NAP1L1 NAP1L4 NASP NCOR2 NDFIP2 NDUFA2 NDUFA6 NDUFB1 NDUFB11 NDUFB2 NDUFB3 NDUFS6 NFKBIA NKG7 NME2 NPM1 NR3C1 NT5C3A NUCKS1 NUCLEOLIN NUDT1 NUF2 NUSAP1 OAS1 OAS2 OAS3 OASL PA2G4 PABPC1 PARK7 PARP14 PARP9 PATL2 PCBP1 PCBP2 PCLAF PCNA PDCD1 PDCD5 PET100 PFN1 PGAM1 PGK1 PHLDA1 PHPT1 PKM PLAC8 PLEK PLP2 PLSCR1 POLR2K POMP PPDPF PPIA PPM1K PPP1CA PPP1R15A PRC1 PRDM1 PRF1 PRSS23 PSIP1 PSMA2 PSMA4 PSMA7 PSMB3 PSMB9 PSMC3 PSME2 PTGES3 PTMA PTMS PTTG1 RAC1 RAC2 RAD21 RAD51AP1 RALY RAN RANBP1 RAP1B RBMX RBPJ RBX1 RGS1 RGS2 RHEB RHOA RNF213 RORA RPA3 RRM2 RSAD2 S100A10 S100A11 S100A4 S100A6 S1PR5 SAE1 SAMD3 SAMD9 SAMD9L SAMSN1 SARAF SAT1 SEM1 SERBP1 SERF2 SET SGO2 SH2D1A SH3BGRL3 SHFL SIRPG SIVA1 SKA2 SLA SLBP SLC16A3 SLC25A3 SLC25A5 SMC1A SMC2 SMC3 SMC4 SNAP47 SNRPB SNRPD1 SNRPD3 SNRPE SNRPF SNRPG SNX9 SOD1 SP100 SP110 SPC25 SPOCK2 SPON2 SRGAP3 SRGN SRI SRP14 SRP9 SRRM1 SRSF10 SRSF2 SRSF3 STAT1 STING1 STMN1 SUB1 SUMO2 TAP1 TIGIT TK1 TLE5 TMEM106C TMEM123 TMEM258 TMIGD2 TMPO TMSB10 TNFAIP3 TNFRSF18 TNFRSF4 TNFSF10 TOB1 TOMM5 TOP2A TPI1 TPM4 TPST2 TPT1 TPX2 TRAT1 TRIM22 TSC22D3 TTC38 TUBA1B TUBA1C TUBB TUBB4B TXK TXN TYMP TYMS TYROBP UBB UBC UBE2C UBE2D2 UBE2L6 UBE2T UCP2 UHRF1 UQCC2 UQCRH UQCRQ USP18 VDAC1 VIM VPS29 XAF1 XBP1 XCL1 XCL2 YBX1 YWHAH YWHAQ ZEB2 ZFP36 ZFP36L2 ZNF683 ZWINT

Column: Table3.XLSX-SC-Myeloidfeature-feature
Caption: Click here for additional data file
Genes (746): A2M ABI3 ACAP1 ACP5 ACTB ACTG1 ACTR3 ADAM28 ADM AFF3 AHR AIF1 AKAP13 AKR1C3 ALDH2 ALOX5AP ANGPTL4 ANKRD11 ANKRD12 ANKRD22 ANKRD44 ANTXR2 ANXA2 ANXA5 ANXA6 ANXA7 AP1S2 APLP2 APOBEC3A APOC1 APOC2 APOE ARAP2 AREG ARF6 ARGLU1 ARHGDIB ARID4B ARL5A ARL6IP1 ARL6IP5 ARPC1B ARPC2 ARPC3 ARPC4 ARPC5 ASAH1 ATF3 ATF4 ATOX1 ATP5F1E ATP5MC2 ATP5MG ATP5MJ ATP6AP1 ATP6V0B ATP6V0C ATP6V1F ATR AXL B2M BACC1 BAG3 BASP1 BCAP31 BCL2A1 BCL2L11 BCO2 BIRC3 BNIP3 BNIP3L BRI3 BRK1 BST2 BTF3 BTG1 C11orf58 C1QA C1QB C1QC C1orf162 C1orf56 C3 CACYBP CALHM6 CALM1 CALM2 CALM3 CALR CAP1 CAPG CAPZB CARD16 CCL17 CCL18 CCL19 CCL2 CCL20 CCL22 CCL3 CCL3L1 CCL4 CCL4L2 CCL7 CCL8 CCNG2 CCNI CCR6 CCR7 CD14 CD163 CD1A CD1C CD1D CD1E CD207 CD300E CD302 CD36 CD40 CD44 CD48 CD52 CD53 CD55 CD59 CD63 CD68 CD74 CD81 CD83 CD84 CD9 CDC42SE2 CDK2AP2 CDKN1A CEBPB CEBPD CELA3A CELF2 CERS6 CFD CFL1 CFLAR CFP CHCHD10 CIB1 CIITA CIRBP CKLF CLEC10A CLEC12A CLEC4A CLEC4E CLEC5A CLIC2 CLPS CLTB CNN2 COMMD6 CORO1A COTL1 COX4I1 COX5A COXFA4L3 CPA1 CPB1 CPM CPVL CREG1 CRIP1 CSF2RA CSF3R CST3 CST7 CSTA CSTB CTNND1 CTRB1 CTRC CTSA CTSB CTSC CTSD CTSH CTSL CTSS CTSZ CXCL10 CXCL11 CXCL16 CXCL2 CXCL3 CXCL8 CXCL9 CXCR4 CYB5A CYBA CYP27A1 CYRIB CYTIP DAB2 DAPP1 DBI DDIT4 DDX5 DEGS1 DENND1B DNAJA1 DNAJA4 DNAJB1 DNASE2 DPYSL2 DRAP1 DUSP1 DUSP4 DUSP5 DYNLT1 EBI3 EEF1A1 EEF1B2 EEF1D EEF1G EEF2 EGR1 EIF1 EIF3D EIF3E EIF3F EIF3H EIF3K EIF3L EIF4A2 EMP3 ENO1 ENTPD1 EPSTI1 EREG ERICH1 ERO1A ETS2 EVI2B FABP5 FAU FBP1 FCER1A FCER1G FCGBP FCGR1A FCGR2B FCGR3A FCGRT FCN1 FGD2 FGL2 FGR FILIP1L FKBP5 FN1 FNBP1 FOS FOSB FOXP1 FPR1 FPR3 FSCN1 FTH1 FTL FYB1 G0S2 GABARAP GABARAPL2 GADD45A GADD45B GAPDH GAPT GBP1 GBP4 GBP5 GCA GCHFR GCSAM GDI2 GIMAP4 GLIPR1 GLRX GLS GLUL GM2A GMFG GNG5 GPBP1 GPNMB GPR157 GPR183 GPR82 GPSM3 GPX4 GRAMD1A GRN GRSF1 GSN GSTP1 H2AZ1 H2AZ2 H3-3A H3-3B H6PD HAVCR2 HCK HCLS1 HERC5 HERPUD1 HEXA HEXB HINT1 HK2 HLA-A HLA-C HLA-DMA HLA-DMB HLA-DPA1 HLA-DPB1 HLA-DQA1 HLA-DQA2 HLA-DQB1 HLA-DQB2 HLA-DRA HLA-DRB1 HLA-DRB5 HLA-E HLA-F HMGB1 HMGB2 HMGN1 HMGN2 HMGN3 HNRNPA1 HNRNPA2B1 HPGDS HSP90AA1 HSP90AB1 HSP90B1 HSPA1A HSPA1B HSPA5 HSPA6 HSPB1 HSPD1 HSPE1 HSPH1 ID2 IDH1 IDH2 IDO1 IER2 IER3 IER5 IFI16 IFI27 IFI30 IFI35 IFI44 IFI44L IFI6 IFIH1 IFIT1 IFIT2 IFIT3 IFITM1 IFITM2 IFITM3 IFNGR1 IKZF1 IL13RA1 IL15 IL18 IL1B IL1RN IL22RA2 IL2RG IL32 IL4I1 IL7R INHBA INPP5D INS IRF7 ISCU ISG15 ISG20 ITGA4 ITM2B JAK1 JAML JPT1 JUN JUNB JUND KCNK6 KCNMB1 KIF2A KLF6 LAD1 LAIR1 LAMP1 LAMP2 LAMP3 LAMTOR1 LAMTOR4 LAP3 LAPTM5 LCP1 LDHA LGALS1 LGALS2 LGALS3 LGALS3BP LGMN LILRA5 LILRB2 LIMD2 LIPA LITAF LPAR6 LRPAP1 LSP1 LST1 LTB LY6E LY75 LYST LYZ M6PR MACROH2A1 MAFB MALT1 MAP3K13 MARCKS MARCKSL1 MARCO MCL1 MED13L MEF2C METTL9 MFSD1 MGST3 MIF MMP14 MNDA MPEG1 MRC1 MREG MS4A4A MS4A6A MS4A7 MSR1 MT1X MT2A MTDH MTHFD2 MX1 MX2 MYL12A MZT2A N4BP2L1 N4BP2L2 NABP1 NACA NAMPT NAP1L1 NAV1 NBDY NCCRP1 NCF1 NDRG1 NDRG2 NECAP2 NEXN NFKB1 NFKB2 NFKBIA NME2 NMI NOP10 NOP53 NOPCHAP1 NPC2 NPL NPM1 NR4A2 NR4A3 NRP2 NT5C3A NUB1 NUCLEOLIN NUP214 NUPR1 OAS1 OAS2 OAS3 OASL OAZ1 OLR1 OSTF1 OTOA P2RY10 P4HA1 PABPC1 PAK1 PALM2AKAP2 PARK7 PARM1 PARP14 PARP9 PCBP2 PEA15 PEBP1 PFDN5 PFN1 PGK1 PHACTR1 PHLDA1 PKIB PKM PLA2G7 PLAAT4 PLAC8 PLAGL1 PLAUR PLBD1 PLD3 PLD4 PLEKHO1 PLIN2 PLSCR1 PMAIP1 PMP22 PNISR PNLIP PNRC1 POMP PPA1 PPDPF PPHLN1 PPM1K PPM1N PPP1R14A PPP1R15A PPP1R2 PPT1 PRDX1 PRMT2 PRPF38B PRR13 PRSS1 PRSS2 PSAP PSMA2 PSMA4 PSMB10 PSMB9 PSME2 PSTPIP2 PTMA PTMS PTPN1 PTPN6 PTPRC PTPRE PTRHD1 PYCARD RAB9A RABGAP1L RAC1 RACK1 RASSF4 RBM39 RBP7 RBPJ RDX REL REPIN1 RFTN1 RGCC RGS1 RGS10 RGS18 RGS19 RGS2 RHOB RHOC RHOF RIPOR2 RNASE1 RNASE6 RNASET2 RNF145 RNF213 ROCK1 RSAD2 RSL24D1 RSRP1 RUNX3 S100A10 S100A11 S100A12 S100A4 S100A6 S100A8 S100A9 S100B SAMD9 SAMD9L SAMHD1 SAMSN1 SARAF SAT1 SCAF11 SCPEP1 SDC2 SDCBP SDS SEC11A SEC61B SEC61G SELENOH SELENOS SELL SEPTIN6 SEPTIN7 SERP1 SERPINA1 SERPINB1 SERPINB9 SERPINF1 SERPING1 SET SGK1 SH3BGRL3 SIRAL2 SLC11A1 SLC25A37 SLC25A5 SLC25A6 SLC2A3 SLC38A1 SLCO2B1 SMAP2 SMCO4 SMDT1 SNX10 SNX3 SOCS1 SOCS3 SOD2 SP110 SPI1 SPINT2 SPP1 SRGAP1 SRGAP2B SRGN SRP14 SRSF2 SSB ST3GAL5 STAT1 STK17A STK17B STK4 STXBP2 SUB1 SUSD3 SYNGR2 TACSTD2 TAGLN2 TAP1 TASL THBS1 TIMP1 TIMP2 TKT TMA7 TMBIM6 TMEM107 TMEM14C TMEM176A TMEM176B TMEM50A TMSB10 TMSB4X TNFAIP2 TNFSF10 TNFSF13 TNFSF13B TOMM6 TPI1 TPT1 TRA2B TRABD2A TRAPPC5 TREM1 TREM2 TRIM22 TSC22D3 TSPAN33 TSPO TSTD1 TTYH3 TUBA1A TUBA1B TUBA1C TUBB TXN TYMP UBA52 UBC UBD UBE2L6 UBXN1 UCP2 UFC1 UVRAG VAMP5 VAMP8 VASP VAT1 VCAN VEGFA VIM VMP1 VOPP1 VSIG4 VSIR WARS1 XAF1 YBX1 YPEL5 YWHAH ZEB1 ZFAND2A ZFAND5 ZFP36 ZFP36L1 ZFP36L2

Column: Table3.XLSX-SC-epithelialfeature-feature
Caption: Click here for additional data file
Genes (1264): ABHD11 ABHD17C ABHD2 ACAA1 ACHE ACSL5 ACSM3 ACSS2 ACTB ACTG1 ACTN4 ACTR3 ADAM28 ADAM9 ADH1C ADI1 ADIRF ADM ADRA2A AGPAT2 AGR2 AGR3 AHCYL1 AHNAK AHNAK2 AHR AHSA1 AKAP19 AKAP7 AKR1B10 AKR1C1 AKR1C3 AKR7A3 ALB ALDH18A1 ALDH1A1 ALDH3A2 ALDOB ALDOC ALKAL2 AMBP AMN AMY2A AMY2B ANAPC11 ANAPC16 ANG ANGPTL4 ANKRD12 ANKRD36C ANKRD37 ANKRD40CL ANO9 ANP32B ANP32E ANPEP ANXA1 ANXA10 ANXA13 ANXA2 ANXA3 ANXA4 ANXA5 ANXA9 AOC1 AP3S1 APLP2 APOBEC1 APOL1 APOL2 APP AQP1 AQP8 AREG ARF1 ARHGAP24 ARHGDIA ARL4A ARL6IP1 ARLN ARPC1B ARPC2 ARPC3 ARSL ASPH ASPM ATF3 ATP10B ATP1A1 ATP1B1 ATP1B3 ATP5F1A ATP5F1B ATP5F1C ATP5F1D ATP5F1E ATP5MC1 ATP5MC2 ATP5MC3 ATP5MF ATP5MG ATP5MK ATP5PF ATP5PO ATP6V1G1 ATP8B1 AURKA AZGP1 B2M B3GNT3 B3GNT5 BACE2 BAG3 BBLN BCAM BCAS1 BCL2L15 BEX1 BEX2 BEX3 BEX4 BHLHE40 BICC1 BIK BIRC3 BIRC5 BLCAP BLOC1S1 BNIP3 BNIP3L BRI3 BSG BST2 BTG1 BTNL3 BTNL8 BZW1 C12orf57 C12orf75 C17orf78 C19orf33 C1GALT1 C1orf115 C1orf21 C4BPB C6 CA2 CA4 CA9 CACYBP CADM1 CALD1 CALM1 CALM2 CALM3 CALML4 CALR CAMK2N1 CANX CAP1 CAPG CAPN2 CAPN8 CAPZA1 CAST CAV2 CAVIN3 CBX3 CCDC198 CCDC68 CCDC9B CCL15 CCL2 CCL20 CCN1 CCN2 CCNB1 CCNB2 CCND1 CCNI CCNL1 CCT5 CCT6A CD151 CD164 CD24 CD2AP CD44 CD55 CD59 CD68 CD74 CD81 CD82 CD9 CDC20 CDC42 CDC42EP1 CDC42EP5 CDH1 CDH17 CDHR2 CDHR5 CDK2AP2 CDKN3 CDX2 CEACAM1 CEACAM5 CEACAM6 CEBPB CEBPD CEL CELA2A CELA2B CELA3A CELA3B CENPE CENPF CENPW CES2 CFB CFDP1 CFL1 CFTR CGN CHCHD10 CHCHD2 CHMP1B CHMP2A CHMP2B CHMP4B CHMP5 CHORDC1 CHP1 CHPT1 CHST4 CHST5 CIB1 CIDEB CIRBP CISD3 CITED4 CKB CKLF CKS1B CKS2 CLDN10 CLDN15 CLDN18 CLDN23 CLDN3 CLDN4 CLDN7 CLIC1 CLIC3 CLPS CLTB CLU CMAS CNKSR3 CNN3 COL17A1 COL18A1 COL1A1 COMMD6 COMTD1 COTL1 COX17 COX20 COX4I1 COX5A COX5B COX6B1 COX6C COX7A2 COX7A2L COX7B COX7C COX8A COXFA4 COXFA4L2 COXFA4L3 CPA1 CPA2 CPB1 CPE CPM CRABP2 CRACR2B CREB3L1 CRIP1 CRYAB CSRP2 CST3 CSTA CSTB CTNNA1 CTRB1 CTRB2 CTRC CTRL CTSA CTSB CTSC CTSD CTSE CTSH CTSL CTSS CTTN CUZD1 CXADR CXCL17 CXCL5 CYB5A CYBA CYBRD1 CYCS CYP2S1 CYP3A4 CYP3A5 CYP4F3 CYP51A1 CYS1 CYSTM1 DAB2 DAPL1 DAZAP2 DBI DCDC2 DCTN3 DDIT4 DDT DDX17 DDX5 DEFB1 DHRS11 DHRS7 DMAC1 DMBT1 DMKN DNAJA1 DNAJA4 DNAJB1 DNAJB4 DNAJB6 DNAJC15 DNM2 DPP7 DSC2 DSG2 DSTN DTYMK DUOX2 DUOXA2 DUSP1 DUSP23 DYNLL1 DYNLRB1 EBPL ECHS1 EDF1 EEF1A1 EEF1G EFHD2 EFNA1 EGLN3 EGR1 EID1 EIF2S2 EIF3E EIF3L EIF4A1 EIF4EBP1 EIF5A ELF3 ELOB ELOC EMP1 EMP2 ENC1 ENO1 ENO2 ENY2 EPCAM EPCIP EPHB6 EPHX1 EPN1 EPS8 EPS8L3 EPSTI1 ERBB3 ERH ERICH5 ERO1A ERO1B ERP27 ERP29 ERRFI1 ESD ESPN ETHE1 ETNK1 ETS2 EZR F11R F3 FABP1 FABP2 FABP5 FAIM FAM133B FAM13A FAM162A FAM177A1 FAM3B FAM3C FBXO21 FCGRT FDFT1 FDPS FGFR2 FGFR3 FGGY FGL1 FHL2 FILIP1L FKBP11 FKBP1A FKBP1B FKBP4 FKBP8 FLRT2 FOLR1 FOS FOSB FOSL2 FOXP1 FRMD4A FTH1 FTL FXYD2 FXYD3 FXYD5 GABARAP GABARAPL2 GABRA2 GABRP GADD45B GALE GALNT4 GAMT GAPDH GAS6 GATM GBP3 GC GCNT3 GDA GFPT1 GFUS GGH GLIS3 GLRX GLUL GMNN GMPR GNB2 GNG11 GNG12 GNG5 GNMT GOLM1 GP2 GPA33 GPI GPR160 GPRC5A GPX2 GPX4 GRINA GRN GSDMB GSKIP GSN GSTA1 GSTA2 GSTO1 GSTP1 GTF2H5 GTF2I GUCY2C GUK1 GYPC H1-0 H1-2 H2AC6 H2AZ1 H2AZ2 H2BC5 H3-3A H3-3B H4C3 HADHB HEBP1 HEG1 HEPH HERPUD1 HES1 HES4 HEXB HHEX HIGD2A HILPDA HINT1 HINT2 HK2 HLA-A HLA-B HLA-C HLA-DRA HLA-DRB1 HLA-E HLA-F HMGA1 HMGB1 HMGB2 HMGB3 HMGN1 HMGN2 HMGN3 HMMR HNF4A HNMT HNRNPA1 HNRNPA2B1 HNRNPA3 HNRNPK HOMER2 HOOK2 HOXB7 HPCAL1 HPGD HSD17B11 HSD17B2 HSP90AA1 HSP90AB1 HSP90B1 HSPA1A HSPA1B HSPA4L HSPA5 HSPA6 HSPA8 HSPB1 HSPD1 HSPE1 HSPH1 HTATIP2 ID1 ID2 ID4 IDH2 IDS IER2 IFI27 IFI35 IFI44L IFI6 IFITM1 IFITM3 IFNGR2 IFT172 IGFBP2 IGFBP7 IL17RE IL2RG IL32 ILF2 INS IRF7 ISCU ISG15 ISG20 ISYNA1 ITGA2 ITGA3 ITGA6 ITGB1 ITGB4 ITGB6 ITM2B ITM2C JADE1 JCAD JPT1 JUN JUNB JUND JUP KCNJ15 KCNJ16 KCNK1 KDELR2 KDM3A KIF12 KIF20B KIFC3 KIZ KLF10 KLF2 KLF4 KLF5 KLF6 KLK1 KLK10 KLK11 KMT2E KPNA2 KRCC1 KRT13 KRT17 KRT18 KRT19 KRT20 KRT7 KRT8 KRTCAP2 LAMA3 LAMB3 LAMC2 LAMTOR4 LAPTM4A LCN2 LDHA LDHB LDLR LEFTY1 LGALS1 LGALS2 LGALS3 LGALS3BP LGALS4 LGALS9 LIMA1 LIME1 LIPH LMNA LMO4 LMO7 LPCAT3 LPCAT4 LPIN2 LRATD1 LRRC59 LRRFIP1 LSM3 LSM4 LSM5 LSR LURAP1L LY6D LY6E LY6K LYZ MACC1 MACROH2A1 MAD2L1 MAGEA4 MAGED2 MAGEH1 MAGI1 MAL2 MALL MAOA MARCKSL1 MAX MCL1 MDK MEIS1 MEP1A MET MGAT4A MGLL MGST1 MGST3 MIA MICOS10 MIF MISP MKI67 MLPH MLXIPL MMP1 MMP24OS MMP7 MOGAT3 MORF4L1 MPC2 MPP1 MPST MS4A8 MSLN MT1E MT1F MT1G MT1H MT1X MT2A MTMR11 MTTP MUC1 MUC13 MUC17 MUC20 MUC3A MUC5AC MUC6 MUCL3 MVP MX1 MX2 MXD1 MYH14 MYL12A MYL12B MYL6 MYO15B MZT1 MZT2A N4BP2L2 NABP1 NACA NAP1L1 NAPRT NBL1 NDFIP2 NDRG1 NDRG2 NDUFA1 NDUFA13 NDUFB1 NDUFB2 NDUFB7 NDUFB8 NDUFC1 NDUFS6 NENF NET1 NEURL3 NFE2L1 NFIA NFIB NFIC NFKBIA NHERF1 NHERF2 NICOL1 NME1 NME2 NMU NNMT NOP10 NOP53 NOSTRIN NPC2 NPDC1 NPEPPS NPM1 NPY1R NQO1 NT5C3A NTRK2 NUCB2 NUCKS1 NUCLEOLIN NUDC NUDT4 NUPR1 NUSAP1 OAS1 OAZ1 OCIAD2 OLFM4 ONECUT1 OPTN OSBPL9 OST4 P4HA1 P4HB PA2G4 PABPC1 PABPC4 PAG1 PAH PAM PARK7 PARP14 PBX1 PBX3 PCBP2 PCDH17 PCK1 PCLAF PDCD4 PDCD5 PDGFA PDGFD PDIA2 PDIA3 PDIA4 PDIA6 PDK1 PDK4 PDLIM1 PDLIM3 PDLIM4 PDZK1IP1 PEBP1 PEPD PERP PFDN2 PFDN5 PFKP PFN1 PGAM1 PGC PGK1 PGRMC1 PHGDH PHGR1 PHLDA2 PHPT1 PI3 PIGR PIM1 PIM3 PKHD1 PKM PKP3 PLA2G10 PLA2G1B PLAAT2 PLAAT3 PLAAT4 PLAC8 PLAT PLAUR PLBD1 PLCB3 PLEC PLEKHA1 PLIN2 PLOD2 PLP2 PLPP2 PLS1 PLSCR1 PNISR PNKD PNLIP PNLIPRP1 PNPLA2 PNRC1 POLD4 POLR2L POMP PON2 PPDPF PPIA PPIB PPP1CA PPP1CB PPP1R14D PPP1R15A PPP1R16A PPP1R1B PRAP1 PRC1 PRDX1 PRDX2 PRDX3 PRDX6 PRELID1 PRELID2 PRELID3B PROX1 PRR13 PRR15 PRR15L PRSS1 PRSS2 PRSS3 PRSS8 PSCA PSMA1 PSMA2 PSMA4 PSMA5 PSMA7 PSMB2 PSMB3 PSMB9 PSMC4 PSMD14 PSMD2 PSMD8 PSME1 PSME2 PTGES3 PTK6 PTMA PTMS PTP4A2 PTPRH PTPRR PTTG1 PTTG1IP RAB11A RAB11FIP1 RAB1A RAB3IP RAB4A RAB5IF RAC1 RACK1 RAD21 RAMP1 RAN RANBP1 RARRES2 RASSF4 RASSF7 RBCK1 RBIS RBM47 RBM8A RBP1 RBP4 RBPJL RCAN1 REG1A REG1B REG3A REG3G REG4 RESF1 RETSAT RHEB RHOA RHOB RHOBTB3 RHOC RHOF RHPN2 RIC3 RIOK3 RMND5A RNASE1 RNASE4 RNASEK RNASET2 RNF128 RNF145 RNF181 RNF186 RNF19A RNF213 RNF7 RNMT RPA3 RRBP1 RSAD2 RTN4 S100A10 S100A11 S100A13 S100A14 S100A16 S100A2 S100A4 S100A6 S100A9 S100P SAA1 SAT1 SAT2 SCD SCD5 SCGB3A1 SCGN SCTR SDC1 SDC4 SDCBP2 SEC11A SEC23A SEC61G SEL1L SELENOP SELENOS SELENOW SEM1 SEPTIN7 SERF2 SERINC2 SERPINA1 SERPINA3 SERPINA4 SERPINA5 SERPINA6 SERPINB1 SERPINB6 SERPING1 SERPINH1 SERPINI2 SET SEZ6L2 SF3B6 SFN SFRP5 SFTA2 SGCE SGPP2 SH3BGRL3 SH3YL1 SHISA5 SHROOM3 SI SIRT7 SKA2 SKAP2 SKP1 SLC11A2 SLC16A3 SLC16A7 SLC17A4 SLC20A1 SLC25A3 SLC25A37 SLC25A5 SLC25A6 SLC2A1 SLC35A3 SLC37A4 SLC39A14 SLC39A4 SLC39A5 SLC3A1 SLC40A1 SLC44A1 SLC44A3 SLC44A4 SLC4A4 SLC5A1 SLC6A8 SLIRP SLPI SMC3 SMC4 SMDT1 SMIM22 SMIM24 SMIM31 SMPDL3A SNRPB SNRPD1 SNRPD2 SNRPF SNRPG SNRPN SOAT1 SOD1 SOD3 SON SORBS2 SORL1 SOX4 SOX9 SP100 SPATS2L SPINK1 SPINT1 SPINT2 SPP1 SPTBN1 SQSTM1 SRD5A3 SRI SRP14 SRSF3 SRSF5 SSR4 ST13 ST14 STIP1 STK24 STMN1 STOM SUCLG1 SULT1C2 SUMO1 SUMO2 SYCN SYNGR2 SYT8 TACC1 TACSTD2 TAGLN2 TALDO1 TAPBP TCEA3 TCEAL4 TCEAL9 TCF7L2 TCN1 TCP1 TFF1 TFF2 TFF3 TFPI TFPI2 TFRC TGM2 TIMM8B TIMP1 TINAGL1 TJP2 TJP3 TK1 TKT TM4SF1 TM4SF18 TM4SF20 TM4SF4 TM4SF5 TM9SF3 TMA7 TMBIM1 TMBIM4 TMBIM6 TMC5 TMCC1 TMED4 TMEM120A TMEM141 TMEM14B TMEM165 TMEM167A TMEM176A TMEM176B TMEM205 TMEM256 TMEM265 TMEM35B TMEM37 TMEM45B TMEM54 TMEM59 TMEM92 TMEM97 TMEM98 TMPRSS2 TMPRSS4 TMSB10 TMSB4X TMT1A TNFRSF12A TNFRSF1A TNFRSF6B TNFSF10 TNNT1 TOB1 TOMM7 TOP2A TPD52 TPI1 TPM1 TPM2 TPM3 TPPP3 TPST2 TPT1 TPX2 TRAF4 TRAPPC1 TRIM29 TRIM31 TRIM54 TROAP TRPV6 TSC22D1 TSC22D3 TSPAN1 TSPAN3 TSPAN8 TSPO TSTD1 TTYH1 TUBA1A TUBA1B TUBA1C TUBB TUBB4B TUSC3 TXN TXNDC17 TYMP TYMS UBA52 UBB UBC UBE2C UBE2L6 UBE2S UBE2T UBL5 UFM1 UGCG UGT2A3 UGT2B15 UQCR10 UQCRB UQCRH UQCRQ VAMP2 VAMP8 VAPA VASP VAV3 VDAC1 VDAC2 VEGFA VIL1 VILL VIM VMP1 VNN1 VPS28 VSIG2 VTN WASL WDR45B WDR74 WDR83OS WFDC2 WNK2 WSB1 WWTR1 XAF1 XBP1 YBX1 YWHAG YWHAZ ZBTB16 ZBTB20 ZFP36 ZFP36L1 ZFP36L2 ZG16B ZNF706 ZNHIT1 ZWINT

Column: Table3.XLSX-SC-epithelialfeature-4clusters-feature
Caption: Click here for additional data file
Genes (826): ABHD2 ACAA1 ACAA2 ACADVL ACSM3 ACTB ADAM28 ADAM9 ADRA2A AGR2 AGR3 AHCYL1 AHNAK AHNAK2 AHR AKAP7 AKR1C3 ALB ALDH1A1 ALDH3A2 ALKAL2 AMBP AMN AMOTL2 AMY2A AMY2B ANAPC16 ANPEP ANXA1 ANXA10 ANXA2 ANXA3 ANXA4 ANXA5 ANXA9 APLP2 APOL1 APP AQP1 AQP8 AREG ARF1 ARL6IP1 ARL6IP5 ARPC1A ARPC1B ARPC2 ARPC3 ARSL ASPH ATP1A1 ATP1B1 ATP5F1A ATP5F1B ATP5F1C ATP5F1D ATP5F1E ATP5MC2 ATP5MG ATP5PF ATP5PO ATP6V1G1 AZGP1 B2M BACE2 BCAM BCAS1 BCL2L15 BEX1 BEX2 BEX3 BEX4 BHLHE40 BICC1 BIK BIRC3 BLOC1S1 BNIP3 BNIP3L BRI3 BST2 BTG1 C12orf57 C12orf75 C19orf33 C1R C1S C3 C6 CA2 CA4 CA9 CADM1 CADPS CALD1 CALM2 CALR CAMK2N1 CANX CAP1 CAPG CAPN2 CAPN8 CAPZA1 CAST CAV2 CAVIN3 CCDC198 CCDC9B CCL2 CCL20 CCN1 CCN2 CCND1 CCNI CD151 CD24 CD44 CD55 CD59 CD74 CD81 CD82 CD99 CDC42 CDC42EP1 CDC42EP5 CEACAM5 CEACAM6 CEL CELA2A CELA2B CELA3A CELA3B CFB CFI CFL1 CFTR CHMP2A CHMP4B CHP1 CHST9 CIB1 CIRBP CITED4 CKLF CLDN10 CLDN18 CLDN3 CLDN4 CLIC1 CLIC3 CLPS CLTB CLU CNKSR3 CNN3 COL17A1 COL18A1 COL1A1 COMMD6 COMTD1 COTL1 COX17 COX20 COX5A COX5B COX7A2L COX7C COX8A COXFA4 COXFA4L3 CPA1 CPA2 CPB1 CPE CRABP2 CRACR2B CRIP1 CRP CRYAB CST3 CSTA CSTB CTNNA1 CTRB1 CTRB2 CTRC CTRL CTSA CTSB CTSC CTSD CTSE CTSH CTSL CTSS CTTN CUZD1 CXCL16 CXCL17 CXCL5 CXCL6 CYB5A CYBA CYCS CYP3A5 CYS1 CYSTM1 DAB2 DAPL1 DBI DCDC2 DCTN3 DDIT4 DDT DDX17 DDX5 DEFB1 DGUOK DHRS7 DMKN DNAJA1 DPP7 DSTN DUOX2 DUSP1 DYNLL1 EBPL ECHDC2 EEF1A1 EEF1G EFHD2 EFNA1 EGLN3 EGR1 EID1 EIF3L EIF4EBP1 ELF3 ELOB EMP2 ENC1 ENO1 EPHB6 EPHX1 EPS8 EPS8L3 ERBB3 ERH ERICH5 ERO1A ERO1B ERP27 ERP29 ESD ETNK1 EZR F11R F3 FABP5 FAIM FAM133B FAM177A1 FAM3B FAM3C FBXO21 FGFR2 FGFR3 FGGY FGL1 FHL2 FILIP1L FKBP11 FKBP8 FLRT2 FOS FOSB FRMD4A FTH1 FTL FXYD2 FXYD3 FXYD5 GABARAP GABARAPL2 GABRP GALE GAMT GAPDH GAS6 GATM GCNT3 GFPT1 GFUS GINM1 GLIS3 GLUL GMNN GMPR GNG11 GNMT GOLM1 GP2 GPRC5A GPX2 GPX4 GRB14 GRN GSN GSTA2 GSTM3 GSTO1 GSTP1 GTF2H5 GTF2I GUK1 GYPC H1-0 H1-2 H3-3A H3-3B H4C3 HADHB HEBP1 HEG1 HES1 HES4 HEXB HHEX HINT1 HINT2 HLA-A HLA-B HLA-C HLA-DPB1 HLA-DRA HLA-DRB1 HLA-E HLA-F HMGA1 HMGB2 HMGN1 HMGN2 HMGN3 HNRNPA1 HNRNPA2B1 HNRNPK HNRNPM HOMER2 HSD17B2 HSP90AA1 HSPA1A HSPB1 HTATIP2 ID1 ID2 ID4 IDH2 IDS IER2 IFI27 IFI6 IFITM1 IFITM2 IFITM3 IFT172 IGFBP2 IGFBP4 IGFBP7 IL32 INS IRF9 ISCU ISG15 ISG20 ISYNA1 ITGA2 ITGA3 ITGA6 ITGB1 ITGB4 ITGB6 ITM2B JADE1 JCAD JPT1 JUN JUNB JUP KCNJ15 KCNJ16 KCNK1 KDELR2 KIF12 KIFC3 KLF10 KLF2 KLF4 KLF5 KLK1 KLK10 KLK11 KRT13 KRT17 KRT18 KRT19 KRT7 KRT8 KRTCAP2 KRTCAP3 LAMA3 LAMB3 LAMC2 LAPTM4A LCN2 LDHA LDLR LEFTY1 LGALS1 LGALS2 LGALS3 LGALS3BP LGALS4 LGALS9 LIMA1 LIME1 LIPH LMNA LMO4 LMO7 LPCAT4 LRRFIP1 LSM3 LSR LUC7L3 LURAP1L LY6E LYZ MAGED2 MAGEH1 MAGI1 MAL2 MALL MAOA MARCKSL1 MCL1 MDK MEAF6 MET METRN MGLL MGST1 MIA MIF MISP MLPH MMP1 MMP24OS MMP7 MORF4L1 MPC2 MPP1 MSLN MT1E MT1F MT1G MT1H MT1M MT1X MT2A MTMR11 MUC1 MUC13 MUC20 MUC3A MUC5AC MUC6 MUCL3 MVP MXD1 MYH14 MYL12A MYL6 N4BP2L2 NACA NAMPT NAP1L1 NAPRT NBL1 NDRG1 NDRG2 NDUFA1 NDUFA13 NDUFAF8 NDUFB1 NDUFB2 NDUFB7 NDUFB8 NDUFC1 NENF NET1 NEURL3 NFIA NFIB NFIC NFKBIA NICOL1 NME2 NNMT NOP10 NOP53 NPC2 NPDC1 NPY1R NQO1 NRP1 NTRK2 NUAK2 NUCB2 NUCKS1 NUDT4 NUPR1 OCIAD2 OLFM4 ONECUT1 OSBPL9 P4HB PABPC4 PARK7 PBX1 PBX3 PCBP2 PCDH17 PDCD4 PDGFD PDIA2 PDIA3 PDIA4 PDK4 PDLIM3 PDZK1IP1 PEBP1 PEG10 PERP PFDN2 PFDN5 PFN1 PGC PGK1 PHGDH PHGR1 PHLDA2 PHPT1 PI3 PIGR PKHD1 PKM PKP3 PLA2G10 PLA2G1B PLAAT3 PLAAT4 PLAC8 PLAT PLAUR PLBD1 PLEC PLP2 PLPP2 PLS1 PLSCR1 PMEPA1 PNISR PNKD PNLIP PNLIPRP1 PNRC1 POLD4 POLR2F POLR2L PON2 PPDPF PPIA PPP1CB PPP1R1B PRDX1 PRDX2 PRDX3 PRDX5 PRKAR2B PROX1 PRSS1 PRSS2 PRSS3 PSAP PSCA PSMA7 PSMB3 PSMB9 PSME2 PTMA PTP4A2 PTTG1IP RAB11A RAB11FIP1 RAB3IP RAB5IF RAC1 RACK1 RAMP1 RARRES2 RASSF4 RBP1 RBPJL RCAN1 REG1A REG1B REG3A REG3G REG4 RHOA RHOBTB3 RHOC RIC3 RIOK3 RNASE1 RNASEK RNASET2 RNF145 RTN4 S100A10 S100A11 S100A13 S100A14 S100A16 S100A4 S100A6 S100A9 S100P SAA1 SAT1 SAT2 SCD SCD5 SCTR SDC1 SDC4 SDCBP2 SEC11A SEL1L SELENOP SELENOS SELENOW SEM1 SERF2 SERINC2 SERPINA1 SERPINA3 SERPINA4 SERPINA5 SERPINA6 SERPINB1 SERPING1 SERPINI2 SFN SFRP5 SFTA2 SGCE SGPP2 SH3BGRL3 SH3YL1 SKAP2 SKP1 SLC16A3 SLC16A7 SLC17A4 SLC25A3 SLC25A37 SLC25A6 SLC2A1 SLC37A4 SLC39A4 SLC3A1 SLC40A1 SLC44A3 SLC44A4 SLC4A4 SLC6A8 SLPI SMC3 SMDT1 SMIM22 SMIM24 SNRPG SNRPN SOAT1 SOD1 SOD2 SOD3 SON SORBS2 SOX6 SOX9 SPINK1 SPINT1 SPINT2 SPP1 SQSTM1 SRD5A3 SRI SRP14 SRSF5 SSR4 ST13 ST14 SUCLG1 SULT1C2 SUMO1 SUMO2 SYCN SYNGR2 SYT8 TACC1 TACSTD2 TAGLN2 TAPBP TCEA3 TCEAL4 TCEAL9 TCN1 TESC TFF1 TFF2 TFF3 TFPI TFPI2 TGM2 TIMM8B TIMP1 TINAGL1 TM4SF18 TM4SF4 TM4SF5 TM9SF3 TMA7 TMBIM1 TMBIM4 TMBIM6 TMC5 TMEM14B TMEM165 TMEM167A TMEM176A TMEM176B TMEM205 TMEM265 TMEM35B TMEM54 TMEM59 TMEM97 TMEM98 TMPRSS4 TMSB10 TMSB4X TMT1A TNFRSF12A TNFRSF6B TNFSF10 TNNT1 TOMM6 TOMM7 TPM1 TPM2 TPM3 TPST2 TRAPPC1 TRIM29 TRIM54 TRPV6 TSC22D1 TSC22D3 TSPAN1 TSPAN3 TSPAN6 TSPAN8 TSPO TSTD1 TTYH1 TUBA1A TUBA1C TUBB TUBB4B TUSC3 TXN TYMP UBA52 UBB UBC UBL5 UGT2A3 UQCR10 UQCR11 UQCRB UQCRQ VAMP2 VASP VAV3 VDAC1 VILL VIM VMP1 VNN1 VSIG2 VTN WDR74 WDR83OS WFDC2 WNK2 WWTR1 XBP1 YWHAZ ZBTB16 ZBTB20 ZFP36 ZG16B
